Source: Rummagene, which extracts columns of genes from supplementary tables. Genes are given as human symbols even where the study used another organism, and not in the table's order.

Genes (22): ANOS1 CD99 CLCN5 HAUS7 IL3RA MAGIX MAP3K15 MORC4 NDUFB11 NHS NXF2B PPP2R3B RPS6KA3 SHROOM2 SLC6A14 SMS TAF1 TEX28 TRMT2B USP51 ZBED1 ZXDB
Column: mmc1.docx-0-Gene

Paper: PMC10918460
